Source: Rummagene, which extracts columns of genes from supplementary tables. Genes are given as human symbols even where the study used another organism, and not in the table's order.

Genes (2211): A4GNT, AACS, ABCA13, ABCC1, ABCC2, ABCC6, ABCC8, ABCD3, ABCG1, ABHD11, ABHD16B, ABLIM1, ABLIM2, ABLIM3, ABO, ABTB1, ABTB3, ACAP2, ACER3, ACKR2, ACKR3, ACKR4, ACP3, ACSBG2, ACSF3, ACSL3, ACSM2B, ACSS1, ACTB, ACTL6B, ACTL7B, ACTL8, ACTL9, ACTN1, ACTR3B, ACTRT2, ADAM10, ADAM12, ADAM22, ADAMTS12, ADAMTS14, ADAMTS17, ADAMTS2, ADAMTS20, ADAMTSL3, ADAR, ADARB1, ADARB2, ADCY1, ADCY3, ADCY7, ADCY8, ADCYAP1R1, ADGB, ADGRA1, ADGRA2, ADGRB1, ADGRF3, ADGRL1, ADIG, ADRA2C, AEBP2, AFF1, AFF3, AGAP1, AGK, AGPAT3, AGRP, AGTPBP1, AGTRAP, AHCYL2, AJAP1, AK3, AK4, AKAP9, AKR1E2, ALDH1A3, ALDH1B1, ALDH3B2, ALDH8A1, ALDOA, ALG10, ALG10B, ALK, ALPP, ALX4, AMN, ANAPC10, ANAPC7, ANGPTL2, ANK1, ANK2, ANKMY1, ANKRD24, ANKRD26, ANKRD30BL, ANKRD46, ANO1, ANO2, ANO4, ANO5, ANP32B, ANXA1, ANXA6, AP1M1, AP2A2, AP3B1, AP3B2, AP3D1, AP4S1, APLNR, APOBEC1, AQP4, ARB2A, ARC, ARF1, ARHGAP23, ARHGAP24, ARHGAP26, ARHGAP27, ARHGAP40, ARHGAP8, ARHGEF16, ARHGEF18, ARHGEF19, ARHGEF28, ARHGEF37, ARHGEF4, ARK2C, ARL1, ARL15, ARL4A, ARL4C, ARL6IP5, ARL8B, ARMC2, ARNT, ARNT2, ARPC1A, ARPC5L, ARSA, ARVCF, ASAP1, ASAP2, ASB1, ASB14, ASB2, ASB6, ASB7, ASCC1, ASGR1, ASGR2, ASIC2, ASPHD2, ASS1, ASTN2, ATF7IP2, ATP11B, ATP12A, ATP2A2, ATP5F1B, ATP6V1G3, ATP8B1, AUH, AXL, AZI2, B4GALNT4, BAGE, BATF3, BBS9, BCAS1, BCAT2, BCL2, BCL2L14, BCO1, BEGAIN, BET1, BIN1, BLACAT1, BLOC1S6, BMERB1, BOK, BPI, BPIFB1, BPIFB4, BPIFB6, BRD7, BRD9, BRIP1, BSND, BST1, BTBD3, BUB3, C10orf120, C12orf75, C12orf76, C14orf180, C16orf82, C16orf96, C17orf67, C18orf54, C19orf12, C19orf81, C1QB, C1QL1, C1QTNF1, C1orf56, C20orf203, C21orf140, C2CD2, C2CD4C, C2CD5, C3, C3orf22, C4orf17, C6orf52, C7, C7orf33, CA6, CABLES1, CABP1, CABP4, CACHD1, CACNA1A, CACNA1I, CACNA2D3, CACNB2, CACNB4, CACNG1, CACNG2, CACNG4, CADM2, CALB2, CALCR, CALM3, CALML5, CALN1, CALY, CAMK2A, CAMK2N1, CAMSAP1, CAMTA1, CAPN11, CARD11, CASC3, CASP14, CASP7, CASP8, CASQ1, CASZ1, CATSPERD, CBFA2T3, CBLB, CBLN1, CBR4, CCDC138, CCDC141, CCDC182, CCDC188, CCDC198, CCDC200, CCDC38, CCDC63, CCER2, CCL17, CCL20, CCL28, CCN4, CCNA1, CCNA2, CCND2, CCND3, CCSER1, CCSER2, CCT8L2, CD180, CD209, CD226, CD244, CD300A, CD300H, CD300LB, CD40, CD5, CD6, CD82, CD8B2, CD9, CDC14C, CDC16, CDC27, CDCA2, CDCP2, CDH13, CDH2, CDH20, CDH22, CDH23, CDH4, CDH5, CDH8, CDH9, CDHR1, CDK13, CDK6, CDKAL1, CDKL1, CDRT4, CDYL, CDYL2, CEACAM19, CEACAM20, CEACAM4, CEBPD, CELF1, CELF5, CELSR1, CEP128, CEP164, CEP170B, CEP19, CEP192, CEP350, CEP78, CERS4, CES5A, CFAP100, CFAP144, CFAP184, CFAP20, CFAP20DC, CFAP46, CFAP61, CFAP77, CFAP90, CFLAR, CHAC2, CHCHD6, CHD5, CHRFAM7A, CHRNB3, CHST11, CHST8, CHSY1, CIB2, CIITA, CITED2, CITED4, CKS2, CLDN14, CLDN18, CLDN23, CLEC17A, CLIC5, CLMN, CLN3, CLXN, CMAS, CMKLR1, CMSS1, CMTM4, CNDP1, CNGB1, CNIH4, CNKSR2, CNOT4, CNOT8, CNPY1, CNTNAP4, CNTNAP5, CNTROB, COA1, COBL, COG6, COL13A1, COL14A1, COL15A1, COL22A1, COL23A1, COL25A1, COL27A1, COL4A2, COL5A1, COL6A2, COL6A6, COL8A2, COL9A2, COMP, COP1, COPS8, COQ10A, COQ8A, CORO1C, CORO2B, COX4I1, COX5A, CPAMD8, CPN2, CPNE2, CPNE9, CPS1, CPSF4L, CPT1A, CPT1C, CPXM2, CPZ, CRB2, CREBL2, CRHR2, CRIPT, CRISP1, CRMP1, CRTAM, CRYAA, CRYBG3, CRYL1, CSF2RB, CSF3R, CSMD1, CSNK1G2, CSNK2A3, CST1, CST11, CST2, CST3, CST4, CST5, CST7, CST8, CSTPP1, CTBP2, CTDSPL2, CTIF, CTNND2, CTSH, CTSL, CTTN, CTTNBP2, CUL3, CUX1, CWH43, CX3CL1, CXCL12, CXCR4, CXCR5, CYP11B1, CYP11B2, CYP26B1, CYP2F1, CYP4F12, CYP4F2, CYP4F8, CYRIA, CYRIB, DAB1, DAB2IP, DACT2, DAGLA, DAO, DCAF1, DCLK1, DCP2, DCTD, DDAH1, DDHD2, DDR2, DDTL, DDX10, DDX17, DDX31, DDX5, DEFA6, DEFB1, DEFB115, DEFB116, DENND1A, DENND2A, DENND2B, DENND4C, DEPDC1, DFFB, DGKG, DICER1, DIO3, DIRAS1, DIRAS2, DIS3, DIS3L2, DKK4, DLEC1, DLG2, DLGAP1, DLGAP4, DLGAP5, DMRT1, DMRTA2, DMRTB1, DMXL1, DNAH12, DNAH9, DNAJA2, DNAJB6, DNAJC18, DNAJC3, DNER, DNMT3A, DOCK1, DOCK10, DOCK3, DOK7, DPEP1, DPF1, DPH2, DPH7, DPP6, DPP8, DPPA2, DPYSL2, DPYSL4, DRAXIN, DRD1, DROSHA, DSC1, DSC3, DSCAM, DSCAML1, DTHD1, DTNBP1, DTX1, DUSP1, DUSP2, DUSP5, DYNC1I2, DYNLRB1, DYRK1A, DYSF, EBNA1BP2, EBPL, ECE1, EDAR, EDEM1, EDEM3, EDIL3, EDN1, EDN2, EDN3, EEF1A1, EEF1A2, EEF2K, EEPD1, EFCAB5, EFCAB6, EFCAB9, EFHC1, EFHD1, EGFR, EHBP1, EHD2, EIF3D, EIF4G3, EIPR1, ELAC1, ELAC2, ELAVL3, ELF2, ELFN1, ELK3, ELN, ELOC, ELOVL6, ELP3, EMB, EMILIN2, EMX2, ENPP3, ENPP6, ENSA, EPC2, EPHA2, EPHA3, EPPIN, ERAP1, ERBB3, ERC1, ERCC6L2, ERG, ERMARD, ERN2, ESCO1, ESD, ESPNL, ESR1, ESR2, ETV4, ETV5, ETV6, EVC2, EVI5L, EVL, EXOC3L4, EXOC6, EYA2, F11, FA2H, FABP5, FADD, FAF2, FAIM2, FAM117B, FAM135B, FAM13C, FAM149A, FAM161A, FAM163B, FAM167A, FAM169A, FAM184A, FAM193A, FAM194C, FAM204A, FAM20C, FAM222A, FAM3B, FAM3D, FAM53A, FAM78A, FAM81A, FANK1, FASN, FAT2, FBH1, FBLN7, FBN2, FBN3, FBRSL1, FBXL14, FBXO16, FBXO17, FBXO33, FBXO42, FBXO47, FBXO7, FBXW11, FBXW5, FCAR, FCER2, FCGRT, FCMR, FCN1, FEZ2, FFAR2, FGD3, FGF2, FGF3, FGFBP1, FGR, FH, FHAD1, FHIP2A, FHOD3, FIBCD1, FIGN, FLRT1, FLT1, FMN2, FNDC3A, FNDC3B, FNIP1, FOSL1, FOXC1, FOXI2, FOXL1, FOXO6, FRMD1, FRMD3, FRMD4A, FSCN2, FSTL4, FUT2, FXYD4, FZD10, FZD2, FZD8, FZD9, G6PC2, GABBR1, GABBR2, GABRA5, GABRB3, GABRG2, GAL, GAL3ST2, GALNT15, GALNT16, GALNT17, GALNT18, GALNT9, GALNTL5, GALP, GALR1, GAPVD1, GARIN2, GARIN5A, GARIN6, GAS1, GAS6, GATA3, GATA5, GBX2, GCM1, GCNT1, GCNT2, GCNT4, GDF6, GDNF, GET4, GFRA2, GFRAL, GGTLC1, GGTLC2, GHDC, GINS3, GJA4, GLB1L2, GLDC, GLG1, GLI2, GLIS1, GLIS3, GLRX3, GLTP, GML, GMPR, GNA12, GNA14, GNAQ, GNAS, GNLY, GNPTAB, GOLM1, GOLPH3, GOSR2, GOT2, GPA33, GPAM, GPAT2, GPATCH8, GPBP1, GPC1, GPR137B, GPR142, GPR148, GPR155, GPR15LG, GPR173, GPR35, GPR39, GPR52, GPRIN1, GPRIN2, GRAMD1B, GRAMD4, GRB10, GRB2, GREM1, GREM2, GRIA1, GRID1, GRIFIN, GRIK3, GRIN2A, GRIN2B, GRK7, GRM4, GRM8, GSC, GSE1, GSG1, GSG1L, GSPT1, GSTT2B, GTF2A1L, GTF2I, GTF2IRD1, GTF3C6, GTSF1L, GUCD1, GYPA, GYPC, GZF1, GZMB, H1-10, H6PD, HACE1, HAO1, HAPLN1, HAPLN3, HAPSTR1, HAUS7, HCN1, HDGFL2, HECTD1, HECTD4, HELLS, HEMK2, HERC6, HERPUD2, HFM1, HGSNAT, HHAT, HINT1, HIVEP3, HMCN2, HMX1, HNF1A, HNF4A, HNRNPD, HOMER1, HOMER3, HPCAL1, HRH1, HRH4, HRNR, HS3ST5, HS6ST1, HSD17B4, HSH2D, HSPA9, HSPBP1, HSPG2, HTR1B, HTR3A, HTRA3, HUS1, HYCC1, HYDIN, HYI, ICA1, ICE1, ICOSLG, ID1, IDE, IDS, IFITM10, IFNA1, IFNL1, IFT43, IFT81, IGF1, IGFBP3, IGLL1, IGSF9B, IL12RB1, IL12RB2, IL15RA, IL16, IL17D, IL1R2, IL22RA2, IL27, IL31RA, IL4R, IMPA2, INAFM1, INF2, ING2, INHBB, INKA2, INMT, INPP5A, INSIG1, INSM1, INSR, INTS8, IP6K2, IPCEF1, IPO5, IQGAP2, IQSEC1, IQSEC3, IRF4, IRX1, IRX5, IRX6, ISCU, ISYNA1, ITFG1, ITGA11, ITGAM, ITGB1, ITGB1BP1, ITGB2, ITGB6, ITGBL1, ITIH3, ITPKA, ITSN1, JADE2, JAG1, JAKMIP1, JARID2, JCAD, JMJD1C, JPH2, JPH3, KANK1, KANK4, KANSL2, KAT14, KATNB1, KAZN, KCNA3, KCNA5, KCNAB2, KCNB1, KCNC1, KCNF1, KCNH2, KCNIP1, KCNIP2, KCNIP3, KCNIP4, KCNJ12, KCNJ15, KCNJ18, KCNJ6, KCNK9, KCNMA1, KCNN4, KCNQ1, KCNQ2, KCNQ3, KCNS1, KCNT1, KCNU1, KCNV2, KCTD15, KCTD16, KCTD17, KCTD3, KDM2A, KDM4B, KDM4C, KDM8, KIAA0040, KIAA0825, KIAA1217, KIAA1586, KIF14, KIF17, KIF1B, KIF21B, KIF23, KIF26A, KIF2B, KIF4B, KIF5C, KIF6, KIR2DL4, KISS1, KIT, KIZ, KL, KLC3, KLF18, KLF2, KLF6, KLHDC7A, KLHL26, KLHL29, KLHL36, KLHL38, KLK1, KLK2, KLK5, KLRG1, KMT2C, KNDC1, KPNA6, KRIT1, KRR1, KRT14, KRT77, KRTAP5-11, KSR2, KYNU, LAMC3, LAPTM4B, LARP1B, LARS2, LBHD2, LBP, LCK, LCN12, LDLRAD3, LDLRAD4, LDLRAP1, LEP, LEPR, LEPROTL1, LGALS7B, LGI4, LGMN, LGR6, LHFPL7, LHX4, LHX5, LHX8, LIG4, LIMCH1, LINGO1, LINGO2, LIPI, LITAF, LIX1, LMBR1, LMF1, LMLN, LMTK3, LOC102724652, LOC728392, LOXHD1, LPA, LPAR1, LPP, LRATD2, LRCH1, LRCH3, LRCH4, LRFN2, LRRC18, LRRC27, LRRC30, LRRC37A, LRRC37A3, LRRC39, LRRC4C, LRRC7, LRRC74A, LRRC9, LRSAM1, LSM14A, LSM3, LTBP1, LUZP2, LY6D, LY6H, LY9, LYPD1, LYPD4, LYPD5, LYPD6B, LYRM1, LZTS1, MACF1, MACROD1, MAD2L1, MAEA, MAFB, MAG, MAGEB17, MAGEL2, MAL, MALRD1, MAMDC2, MAN1C1, MAN2A1, MAN2B2, MANF, MAP1LC3B2, MAP2K3, MAP3K10, MAP3K19, MAP3K21, MAP3K4, MAP3K8, MAP4, MAP7, MAPK6, MAPKAP1, MAPKAPK2, MARCHF10, MARCHF8, MASP2, MB, MBD3L1, MBOAT1, MBP, MBTPS1, MC5R, MCF2L, MCFD2, MCM5, MCOLN2, MDGA2, MDH1, MED30, MED6, MED9, MEF2C, MEGF6, MEI4, MEMO1, MERTK, MESP1, METTL9, MEX3D, MFGE8, MGAM2, MGAT5, MICAL3, MICALL2, MIEF2, MIER2, MINAR1, MINDY2, MINDY4, MINPP1, MLLT1, MLLT10, MLPH, MLYCD, MMAA, MMP24, MMP8, MN1, MOB2, MOB4, MPC1, MPHOSPH6, MPP2, MPZ, MRAP, MRGPRF, MRGPRX1, MRGPRX2, MRM1, MROH2B, MROH5, MRPL11, MRPL15, MRPL23, MRTFB, MS4A4A, MS4A6A, MSC, MSL2, MSR1, MSRA, MTBP, MTDH, MTERF1, MTIF3, MTSS1, MUC2, MUC20, MUC3A, MUC4, MUC5AC, MUC5B, MUC6, MVK, MXRA8, MYBL1, MYBPC3, MYBPHL, MYEOV, MYH9, MYLIP, MYLK3, MYO16, MYO18A, MYO18B, MYO1D, MYO1F, MYO7A, MYT1, MYT1L, N4BP1, NAA11, NAALADL2, NACA2, NAIF1, NATD1, NAV1, NAV2, NAV3, NBAS, NBPF15, NBPF6, NBPF8, NCALD, NCAPG2, NCK1, NCK2, NCKAP5, NCOR2, NCR1, NDE1, NDRG1, NDRG3, NDUFA12, NDUFAF6, NDUFAF8, NDUFV2, NEDD9, NEGR1, NEK10, NELFCD, NEU2, NEXN, NFATC1, NFATC2, NFIA, NFIC, NFIX, NFYC, NGEF, NHSL1, NIBAN1, NID1, NINL, NIPSNAP3B, NKG7, NKX1-1, NLGN1, NLRC3, NLRC5, NMNAT1, NMRK2, NMUR1, NOC4L, NOD2, NOG, NOL4L, NOL8, NOS1, NOS3, NOVA2, NPAT, NPBWR1, NPEPL1, NPFFR1, NPFFR2, NPIPA7, NPLOC4, NPS, NPTX1, NPTX2, NPY, NPY2R, NPY4R, NR1D1, NR2C2AP, NR5A1, NRARP, NRP1, NRSN1, NSG2, NSL1, NSMCE3, NSUN6, NTF3, NTMT1, NTN5, NTRK3, NUB1, NUBP1, NUDCD1, NUFIP2, NUP160, NUP214, NUS1, NWD1, NXNL2, NXPE3, NYAP2, OAT, OAZ2, OAZ3, OCA2, OCIAD1, ODAD1, OGDH, OGDHL, OLFM1, OLFM4, OLFML3, ONECUT1, ONECUT3, OPCML, OPN4, OPRL1, OPTC, OR10AD1, OR11H12, OR4C46, OR4K2, OR52L1, OR5B17, OR5B2, OR5K4, OSBPL2, OSBPL5, OSBPL8, OTOA, OTOF, OTOS, OTUB1, OTUD7A, OVCH2, OVOL2, OXER1, PACRG, PAFAH1B1, PALD1, PALLD, PARK7, PARVG, PATJ, PAX5, PAX8, PBX3, PCBP3, PCCB, PCDH15, PCDH7, PCGF6, PCIF1, PCMTD1, PCNT, PCNX4, PCP4, PCSK1, PDCD1, PDCD1LG2, PDCD6IP, PDE10A, PDE1C, PDE2A, PDE3A, PDE4A, PDE4DIP, PDE6B, PDE8A, PDE9A, PDGFA, PDLIM1, PDLIM5, PDPR, PDXDC1, PDYN, PDZRN3, PENK, PEPD, PERM1, PERP, PEX14, PFDN1, PFKFB3, PFKP, PGAP2, PGBD2, PGCKA1, PGD, PGM1, PHACTR1, PHACTR3, PHAX, PHF3, PHGDH, PHLDA1, PHLDB1, PHLPP1, PHTF2, PHYKPL, PIAS1, PIAS4, PIEZO2, PIGK, PIK3C2A, PIM1, PIRT, PITRM1, PIWIL1, PKD1L1, PKD1L2, PKD2L2, PKN2, PKP1, PLA2G2A, PLAAT2, PLAUR, PLCE1, PLCG2, PLEKHA2, PLEKHD1, PLG, PLK5, PLLP, PLS1, PLSCR4, PLVAP, PLXNA2, PLXNA4, PMAIP1, PMEPA1, PML, PNMA6E, PNPLA1, PODN, PODXL, POLD2, POLL, POLQ, POLR2A, POM121L12, PON1, POTEA, PPARD, PPARGC1A, PPARGC1B, PPDPFL, PPIF, PPM1D, PPM1E, PPM1H, PPP1CC, PPP1R12B, PPP1R14A, PPP1R14C, PPP2R2C, PPP2R5C, PPP4R1, PPP5C, PPP6R1, PPP6R2, PPP6R3, PRAP1, PRCD, PRDM1, PRDM10, PRDM13, PRDM15, PRDM8, PRDX1, PREX1, PRG4, PRICKLE2, PRIMA1, PRKAG2, PRKD1, PRKDC, PRKX, PRLH, PRLHR, PRLR, PROK2, PROKR2, PRORP, PRR14L, PRR16, PRR22, PRR23E, PRSS3, PRSS35, PRSS48, PRTFDC1, PSAP, PSAPL1, PSAT1, PSD, PSD2, PSIP1, PSMB1, PSMC2, PSMD4, PSMG1, PSPC1, PTCH1, PTCHD4, PTGER2, PTGFR, PTGIS, PTGS1, PTH1R, PTP4A2, PTPN1, PTPN2, PTPN20, PTPN5, PTPRG, PTPRS, PUM1, PUM2, PWWP2B, PXDC1, PXDN, PXDNL, PXT1, R3HCC1L, R3HDM2, RAB11FIP2, RAB11FIP4, RAB1A, RAB28, RAB33B, RAB37, RAB7A, RABGAP1L, RABGEF1, RAD54L, RAG2, RALB, RALGAPB, RALGDS, RALYL, RAMP1, RAN, RANBP6, RAP1GAP, RAP2A, RAP2B, RARB, RASA3, RASD2, RASGEF1A, RASGEF1B, RASGRF1, RASGRF2, RASL10B, RAX2, RBFOX1, RBFOX3, RBM25, RBM47, RBPJ, RBPJL, RBX1, RCL1, RCOR1, RD3, REELD1, REL, REPIN1, RET, RFC3, RFK, RFPL3, RFTN1, RFX2, RGCC, RGMA, RGMB, RGS10, RGS12, RGS3, RGS7, RGS9, RHBDD2, RHOA, RHOU, RHPN1, RIF1, RILPL1, RIMBP2, RIMS1, RIOK2, RIOX2, RIPK4, RIPOR2, RMC1, RNASET2, RND3, RNF112, RNF130, RNF157, RNF186, RNF212B, RNF213, RNF216, RNF32, RNF4, RNFT2, RNGTT, ROCK1, ROCK2, ROR2, RPAIN, RPH3A, RPL24, RPL29, RPL35A, RPL38, RPN1, RPRD1A, RPS27, RPS29, RPS6KA2, RPS6KA5, RPTOR, RREB1, RSF1, RSPO3, RSPO4, RSRC1, RSU1, RTBDN, RTP3, RTP5, RUFY4, RUMY4, RUNDC3B, RUNX1, RUNX2, RXRA, RYBP, RYR1, S100B, S1PR3, SALL1, SALL3, SAMD13, SAMD9, SAP130, SARDH, SAT2, SBK3, SCAF11, SCAF4, SCAPER, SCARA5, SCARB1, SCARF2, SCCPDH, SCGB1D1, SCGB1D2, SCGB2A2, SCGB2B2, SCGB3A1, SCLY, SCML4, SCN11A, SCN4B, SCN7A, SCNN1B, SCNN1G, SCRG1, SCYL2, SDC1, SDK1, SDK2, SDR16C5, SDR9C7, SDS, SEC11A, SEC14L1, SEC14L3, SECISBP2, SEL1L3, SELENON, SEMA4D, SEMA6B, SEMA6D, SEMG1, SENP5, SENP8, SERINC5, SERPINA12, SERPINA2, SERPINA5, SERPINA9, SERPIND1, SERPING1, SERPINI2, SET, SETX, SEZ6L, SFMBT2, SFSWAP, SFTPB, SFTPD, SGCD, SGPP2, SH2B3, SH2D4B, SH3BGR, SH3BP4, SH3PXD2A, SH3TC1, SHANK2, SHB, SHC2, SHH, SHISA6, SHISA7, SHISAL1, SHISAL2A, SHLD1, SIL1, SIN3A, SIN3B, SIPA1L1, SIPA1L3, SIRPA, SIRT4, SIRT5, SIX4, SKIC3, SLA, SLC12A8, SLC13A4, SLC13A5, SLC15A4, SLC16A14, SLC16A5, SLC17A9, SLC18A2, SLC19A1, SLC1A3, SLC22A12, SLC22A7, SLC28A3, SLC2A10, SLC2A4, SLC2A5, SLC2A6, SLC2A9, SLC35A3, SLC35D1, SLC35D2, SLC35F2, SLC35F3, SLC35F4, SLC35H1, SLC37A3, SLC38A10, SLC44A1, SLC45A1, SLC45A4, SLC46A2, SLC49A4, SLC4A3, SLC4A5, SLC4A7, SLC5A11, SLC6A15, SLC6A3, SLC71A1, SLC7A10, SLC7A13, SLC8B1, SLC9A1, SLC9A3, SLC9A9, SLCO1A2, SLCO3A1, SLFN11, SLFN13, SLPI, SLURP1, SLX4, SMAD2, SMAD6, SMAD7, SMARCA2, SMCHD1, SMG6, SMIM17, SMIM24, SMNDC1, SMOC2, SMOX, SMURF2, SNAI2, SNCAIP, SNIP1, SNN, SNORC, SNPH, SNRNP40, SNRPD2, SNRPE, SNTG1, SNX16, SNX18, SNX32, SOD2, SORBS2, SORCS3, SORL1, SOWAHC, SOX1, SOX9, SP100, SP3, SPAAR, SPACA9, SPAG9, SPATA16, SPATA18, SPATA3, SPATA6, SPATC1, SPG11, SPI1, SPIN4, SPMIP3, SPOP, SPPL2B, SPRED2, SPRING1, SPRY2, SPRY3, SPSB1, SPTY2D1, SQOR, SRC, SRD5A2, SRL, SRP19, SRPK2, SRPRB, SRRM4, SSH3, SSTR5, SSX2IP, ST18, ST8SIA1, STAC2, STAG1, STAP2, STARD6, STARD8, STARD9, STAU2, STC2, STH, STK10, STK25, STK32B, STON2, STRBP, STT3B, STUM, STX1A, STX3, SUDS3, SULF1, SULF2, SULT2B1, SULT4A1, SUMF1, SUMO4, SUN1, SUN3, SURF4, SUSD1, SUZ12, SV2B, SVIL, SYBU, SYCE1, SYF2, SYK, SYNDIG1, SYNJ2, SYNPO, SYT14, SYT2, SYT4, SYT6, SYT8, TAB2, TAC4, TACC1, TACR3, TAF11, TAFA1, TAFA5, TAMM41, TAOK1, TARS1, TAS1R2, TAS2R40, TBC1D16, TBC1D2, TBC1D3C, TBC1D3E, TBCEL, TBL1X, TBL2, TBX21, TBX3, TBX5, TBXA2R, TBXAS1, TCERG1L, TCF20, TCIM, TCP10L, TCP11, TCTN1, TCTN2, TDRD1, TDRD15, TDRD3, TECPR1, TECRL, TECTA, TEKT2, TENM2, TENT4B, TENT5C, TERB1, TERF1, TESK1, TEX10, TEX14, TEX29, TEX51, TFAP2C, TFAP2D, TFCP2L1, TFDP1, TFF3, TG, TGM3, THBS2, THNSL2, THRAP3, THSD1, THSD7A, THY1, TIAM1, TIFAB, TIMM22, TINCR, TIPE1, TLK2, TLR10, TLR2, TLR4, TLX3, TMC5, TMC6, TMEM108, TMEM114, TMEM119, TMEM120B, TMEM130, TMEM132B, TMEM132D, TMEM135, TMEM144, TMEM156, TMEM170B, TMEM177, TMEM179, TMEM18, TMEM200C, TMEM221, TMEM225, TMEM233, TMEM238L, TMEM242, TMEM244, TMEM250, TMEM255B, TMEM270, TMEM38B, TMEM41A, TMEM41B, TMEM45B, TMEM50B, TMEM52, TMEM72, TMEM74B, TMEM91, TMEM98, TMOD3, TMPRSS12, TMPRSS6, TMPRSS9, TMSB10, TNFRSF19, TNFSF18, TNFSF8, TNFSF9, TNNT3, TNP1, TNP2, TNRC6A, TNRC6C, TOB1, TOM1L1, TP53I11, TPCN2, TPD52, TPK1, TPM4, TPO, TPTE, TRA2A, TRA2B, TRABD2A, TRABD2B, TRAF3IP3, TRAK1, TRAPPC10, TRIB1, TRIM2, TRIM32, TRIM33, TRIM36, TRIM37, TRIM42, TRIM48, TRIM49B, TRIML1, TRMU, TRPM2, TRPM4, TRPM5, TRPM7, TRPV3, TRPV4, TRPV6, TSEN15, TSHZ2, TSHZ3, TSN, TSPAN5, TTC6, TTLL1, TTLL2, TTLL5, TTYH1, TUBA1A, TUBA1B, TUBGCP3, TUSC1, TWIST2, TXLNB, TXNDC2, TXNL1, TXNRD2, UBAC1, UBALD2, UBASH3A, UBASH3B, UBE2E1, UBE2F, UBE2K, UBE2QL1, UBE2V1, UBE2V2, UBE2W, UBE3C, UBE4B, UBIAD1, UBR2, UBXN7, UCK1, UCN3, UFL1, UFM1, UFSP2, UGT3A2, UNC13A, UNC45B, UNC5A, UNCX, UPF1, UPK3A, UQCC5, URI1, UROC1, USH1C, USO1, USP28, USP29, USP35, USP42, USP43, USP48, UTF1, UTP4, UTS2, VAC14, VANGL1, VAPA, VAV1, VAV2, VCX3A, VEGFA, VGLL4, VIPR1, VIPR2, VKORC1L1, VN1R3, VN1R5, VPS13C, VPS35L, VPS45, VPS8, VSTM2B, VSTM2L, VWC2, VWCE, WASF2, WBP2NL, WDFY4, WDPCP, WDR20, WDR27, WDR4, WDR45B, WDR5, WDR89, WFDC1, WHRN, WNK2, WNT3A, WNT7A, WNT7B, WSCD2, WWC2, WWP2, XBP1, XKR4, XPNPEP1, XPO4, XPR1, XRCC5, YBX1, ZAN, ZAR1L, ZBTB14, ZBTB18, ZBTB40, ZBTB8A, ZC3H11D, ZC3H6, ZC3H8, ZDHHC11, ZDHHC18, ZDHHC21, ZDHHC7, ZFAND5, ZFAND6, ZFHX3, ZFP36L2, ZFP90, ZFR, ZGPAT, ZIC3, ZMAT3, ZMAT4, ZMIZ2, ZMYM2, ZMYM4, ZMYM5, ZNF114, ZNF117, ZNF12, ZNF155, ZNF180, ZNF239, ZNF25, ZNF250, ZNF287, ZNF32, ZNF385B, ZNF407, ZNF423, ZNF436, ZNF454, ZNF469, ZNF491, ZNF506, ZNF510, ZNF536, ZNF557, ZNF562, ZNF579, ZNF585A, ZNF596, ZNF605, ZNF611, ZNF626, ZNF66, ZNF664, ZNF680, ZNF691, ZNF703, ZNF704, ZNF714, ZNF716, ZNF728, ZNF778, ZNF785, ZNF836, ZNF883, ZNF92, ZNRF4, ZP4, ZSWIM4, ZSWIM5, ZXDA, ZZZ3
Column: 41467_2019_9970_MOESM4_ESM.xls-interesct_212_214_215_broad_d0-Gene_Name
Caption: Chromatin immunoprecipitation followed by deep sequencing (ChIP-Seq) was performed with an anti-CSF-**1**  Supplementary Data 1

Paper: PMC6486619 (part 6 of 8)
